Paper: PMC10046664
Source: Rummagene, which extracts columns of genes from supplementary tables. Genes are given as human symbols even where the study used another organism, and not in the table's order.

Column: biomolecules-13-00420.nxml--Gene_Name
Caption: C1RL, and PCYOX are observed to have a higher level of expression in NT1 (**Table 2**)  Up- and down-regulated DEPs in NT1NRP1CPF2C1RF10F12CFBC5APOHAMBPGCA1BGC2PROSCBGC1SCOL6A3SELLIGFBP3ITIH2ITIH1AZGP1MAN1A1IGFALS (ALS)MASP1CRIS3CFHR1ITIH4FCN2VASNCPB2CFHR5C1RLNID1FN1PCYOX
Genes (32): SELL, CP, COL6A3, ITIH1, CFHR1, CFB, ITIH4, C1RL, PROS1, NRP1, A1BG, C2, F2, C5, C1S, VASN, F12, FCN2, CFHR5, GC, MAN1A1, ITIH2, F10, IGFBP3, APOH, AMBP, AZGP1, MASP1, NID1, FN1, CPB2, C1R
